Paper: PMC7317241
Gene lists read by software from the paper's tables and supplementary files (Rummagene). Names were converted to human gene symbols, whatever the organism studied; row order is not kept.

Column: mmc1.docx-1-
Genes (5): IL10, IL27, IL2, IL6, IL7
